Source: Rummagene, which extracts columns of genes from supplementary tables. Genes are given as human symbols even where the study used another organism, and not in the table's order.

Genes (126): AATF, ABCE1, ADA2, ALG1, BMS1, CDS1, COQ8A, CRIPT, DHX15, DHX16, DIDO1, DIS3, DKC1, DNAI7, DNAJC2, DUS1L, DUS2, EBP, ECM2, EIF3B, ELP3, EMG1, ESF1, EXOSC1, EXOSC10, EXOSC3, EXOSC5, EXOSC8, FA2H, FAS, FPR3, GPT2, GRWD1, GTPBP4, HAS1, HEATR1, IL2RG, IMP4, IPPK, KCNH2, KCNJ11, KRI1, LCMT2, LSG1, LTV1, MAK16, MBD5, MCM2, MPHOSPH10, MRTO4, MTF1, MTG1, NAB2, NAF1, NAP1L3, NGDN, NIP7, NMD3, NOB1, NOP14, NOP2, NOP53, NOP56, NOP58, NOP9, NR1I4, NSMCE3, OGFOD1, OXSM, PDCD11, PES1, PNO1, POLR1A, POLR1B, POLR1C, POLR1F, POLR1G, POT1, PPARGC1A, PUM3, PUS1, PUS7, PWP1, PWP2, RBM28, RCL1, RIOK1, RIT1, RPF1, RPF2, RPS3, RRP1, RRP12, RRP15, RRP36, RRP8, RRS1, SAMTOR, SCARF2, SEM1, SLC25A19, SPOP, SRFBP1, SRSF5, SURF6, TARBP1, TBL3, TOP1, TP53RK, TRMT11, TRMT61A, TSEN2, TSR1, TTC4, URB1, UTP11, UTP18, UTP20, UTP3, UTP4, UTP6, WDR12, WDR36, WDR43, WDR46, ZPR1
Column: spectrum.02195-24-s0001.xlsx-RNA_DE_2-fold_increased-S_cerevisiae_ortholog

Genes (7): EBP, ESF1, EXOSC3, FAS, POLR1G, RRP15, SURF6
Column: spectrum.02195-24-s0001.xlsx-TE_decreased_RNA_DE_increased-Unnamed_19

Paper: PMC11878023
